Paper: PMC11420660
Source: Rummagene, which extracts columns of genes from supplementary tables. Genes are given as human symbols even where the study used another organism, and not in the table's order.

Column: HEX-27-e70040-s001.docx-2-Healthcare_Professionals_1
Genes (5): CPS1 F2 MCHR2 OXT SLC4A1
